Gene lists read by software from the paper's tables and supplementary files (Rummagene). Names were converted to human gene symbols, whatever the organism studied; row order is not kept.

Genes (11): C7, BBS9, C6, C5, C12orf57, C3, PLAC8, C9, SUPT20H, C4A, C2
Column: fcimb-11-772574.nxml--Cluster
Caption: major clusters (C1-C18) all of which carried only non-O157:H7 serotypes ( Figure 3 ; **Table 1**)  Major STEC clusters identified in identification datasetO157:H7C1C2C3C4C5C6C7C8C9C10C11C12C13C14C15C16C17C18

Paper: PMC8785982
